Paper: PMC7336363
Source: Rummagene, which extracts columns of genes from supplementary tables. Genes are given as human symbols even where the study used another organism, and not in the table's order.

Column: v1.xml-Table_1-Gene
Genes (40): TCAP DTNA LMNA VCL NEXN RBM20 CAV3 FKTN LAMA2 ABCC9 SDHA MYH7 DSG2 SYNE1 CSRP3 ANKRD1 BAG3 ACTC1 LDB3 ILK TNNI3 DSP SGCD LAMP2 SCN5A MYH6 DES TPM1 PDLIM3 ACTN2 FXN PLN TTN LAMA4 SYNM DMD TNNC1 CRYAB MYBPC3 TNNT2
